Paper: PMC9886283 (part 7 of 238)
Gene lists read by software from the paper's tables and supplementary files (Rummagene). Names were converted to human gene symbols, whatever the organism studied; row order is not kept.

Column: Table1.XLSX-target_module_up_symbol-Unnamed_155
Caption: Click here for additional data file
Genes (2496): A2M AACS AAGAB AAK1 AATF ABCA1 ABCA8 ABCC5 ABCD2 ABCF1 ABCF2 ABCG1 ABCG4 ABHD14A ABHD2 ABI3BP ACAA1 ACACA ACAD8 ACADL ACADM ACAT1 ACBD3 ACE ACIN1 ACKR3 ACKR4 ACOT11 ACSL3 ACSM5 ACVRL1 ACYP1 ADAM10 ADAM11 ADAM12 ADAMTS2 ADAMTS5 ADAMTS6 ADAMTSL2 ADARB2 ADAT1 ADCK2 ADCY2 ADCY3 ADGRA2 ADGRB2 ADGRG1 ADGRL4 ADH5 ADNP ADPRM ADRA2A ADSL ADTRP AFG3L2 AGFG2 AGL AGO4 AGPS AGRN AHR AIFM1 AIMP1 AIRIM AK1 AKAP11 AKAP17A AKAP3 AKAP5 AKAP6 AKAP8L AKAP9 AKR1A1 AKR1B1 AKR1C2 AKR1C3 ALAS1 ALCAM ALDH18A1 ALDH1B1 ALDH3A1 ALDH3B2 ALDH7A1 ALDOA ALG12 ALG6 ALG8 ALOXE3 ALPK1 AMD1 AMDHD2 AMOT AMT AMZ2 ANAPC2 ANGEL1 ANGPT2 ANK1 ANKRA2 ANKRD10 ANKRD12 ANKRD17 ANKRD36 ANO1 ANO10 ANTKMT ANTXR1 ANXA3 AP1G1 AP1G2 AP5Z1 APBA2 APBB2 APOBR APOL6 APRT AQP5 AQP9 ARCN1 AREL1 ARF5 ARFGAP1 ARFGAP2 ARFGEF2 ARFIP2 ARHGAP11A ARHGAP12 ARHGAP19 ARHGAP22 ARHGAP24 ARHGAP32 ARHGAP33 ARHGAP45 ARHGAP5 ARHGEF12 ARHGEF40 ARHGEF6 ARHGEF9 ARIH1 ARIH2 ARL1 ARL14 ARL2 ARL4D ARL6IP1 ARL6IP5 ARMC1 ARMC6 ARMCX3 ARMCX4 ARMH3 ARNT2 ARPC1B ARPC3 ARPC4 ARPC5 ARPC5L ARSF ARSJ ART4 ASAH1 ASAP3 ASB6 ASB9 ASF1B ASGR1 ASIC2 ASNSD1 ASPN ATG101 ATG2A ATG4A ATG7 ATMIN ATN1 ATOX1 ATP13A2 ATP1A1 ATP1A2 ATP1B1 ATP5F1A ATP5F1C ATP5F1D ATP5IF1 ATP5MF ATP5PF ATP6AP1 ATP6V0E1 ATP6V0E2 ATP7A ATP8A2 ATP9A ATRNL1 AURKAIP1 AVPR1A AXL B3GALNT1 B3GNT4 B4GALNT1 B4GALT3 B4GAT1 B9D1 BABAM2 BACE1 BACH1 BAG5 BAMBI BANF1 BAZ1B BCAN BCAP31 BCL2L1 BCL2L11 BCL2L2 BCLAF1 BDH1 BDH2 BECN1 BEND5 BEST1 BEX4 BHLHE41 BID BIRC5 BLCAP BLMH BLTP1 BLTP2 BLVRA BLVRB BMI1 BNIP3 BNIP3L BOP1 BRCA1 BRD4 BRPF1 BRSK2 BSN BST1 BST2 BTBD1 BTBD2 BTG3 BTK BUB1 BUB3 BZW1 BZW2 C10orf88 C11orf58 C1QL1 C1RL C1orf174 C1orf35 C21orf91 C2CD2L C2orf68 C3orf18 C5 C6orf47 C8orf33 C9orf78 CA12 CAB39 CABYR CACNA1C CACNA1H CACNA1I CACNA2D1 CACNA2D2 CACNB3 CACNG3 CALCOCO1 CALD1 CALHM2 CAMK1D CAMK1G CAMK2A CAMKMT CAMKV CAMTA2 CAND1 CAPN1 CAPN11 CAPNS1 CAPRIN1 CAPZA2 CARD14 CARF CARHSP1 CARS2 CASC3 CASD1 CASK CASP1 CASP10 CASP4 CASP5 CAT CAV1 CAVIN2 CBFA2T2 CBFB CBL CBLB CBLL1 CBR1 CBR3 CBS CBX4 CBX7 CCDC102B CCDC121 CCDC181 CCDC25 CCDC28A CCDC51 CCDC57 CCDC59 CCDC88A CCIN CCL18 CCL4 CCNA1 CCNA2 CCNF CCNH CCNJ CCR2 CCR4 CCS CCT4 CCT6B CCT7 CD151 CD164 CD180 CD1C CD200 CD247 CD4 CD44 CD48 CD59 CD69 CD86 CDADC1 CDC14A CDC25A CDC25C CDC42BPA CDC42BPB CDC42EP1 CDC7 CDC73 CDCA4 CDH5 CDHR1 CDIP1 CDIPT CDK1 CDK19 CDK2 CDK2AP1 CDK2AP2 CDK5 CDK6 CDK7 CDK9 CDKL1 CDKL3 CDKN2D CDKN3 CDR2 CDR2L CEBPD CEBPZ CELSR3 CEMIP2 CENPA CENPB CENPF CEP104 CEP164 CEP170 CEP290 CERS4 CERS6 CFAP44 CFAP69 CGGBP1 CHD5 CHEK2 CHFR CHL1 CHMP1A CHMP2A CHMP7 CHN1 CHORDC1 CHP2 CHPT1 CHST2 CHST3 CHST7 CHSY1 CIB1 CIDEA CIDEC CILP CLCA2 CLCC1 CLCN7 CLDN7 CLEC1A CLEC2B CLEC5A CLIC2 CLIC5 CLINT1 CLIP1 CLK4 CLN3 CLN6 CLSTN3 CLTCL1 CLU CMC2 CMKLR1 CMPK1 CNDP2 CNGA1 CNIH1 CNNM1 CNNM2 CNNM4 CNOT1 CNOT3 CNOT7 CNOT9 CNTN2 COA1 COBLL1 COL15A1 COL1A2 COL4A5 COL4A6 COL8A2 COL9A1 COLQ COMMD4 COPB1 COPZ1 COQ8A CORIN CORT COTL1 COX11 COX15 COX4I1 COX6B1 CPA4 CPEB3 CPED1 CPSF6 CPSF7 CRB1 CRBN CREB3 CREBL2 CRIM1 CRIP1 CRISP2 CRK CRTAM CRTAP CRTC1 CRYM CRYZL1 CSE1L CSGALNACT1 CSPP1 CSRP2 CSTA CTDNEP1 CTNND1 CTR9 CTSA CTSB CTSF CTSG CTSL CTTN CUEDC2 CUL2 CWC25 CWH43 CXCL1 CXCL2 CXCR6 CYB561D2 CYB5R1 CYP11A1 CYP2C18 CYP2E1 CYP46A1 CYP4B1 CYTH2 DAG1 DAGLA DAXX DAZAP1 DBF4 DBF4B DCAF1 DCAF15 DCLK2 DCP2 DCPS DCTD DCTPP1 DCUN1D1 DCUN1D2 DDIT3 DDIT4 DDN DDR1 DDX24 DDX39A DDX42 DDX46 DDX54 DDX56 DDX60 DENND2D DENR DEPDC5 DFFB DGAT1 DGCR2 DGKG DGKQ DGUOK DHDDS DHFR DHRS7 DHX29 DHX38 DHX58 DIMT1 DIO2 DIP2A DIP2C DIRAS2 DIXDC1 DKC1 DLG4 DLGAP1 DLK2 DMAC2L DMTF1 DMXL1 DNA2 DNAAF1 DNAH17 DNAH6 DNAJA1 DNAJB2 DNAJB9 DNAJC22 DNAJC9 DNAL4 DNASE1L1 DNASE1L3 DNASE2 DNMT1 DOCK3 DOCK9 DPM2 DPYSL3 DRAM1 DRC11 DRICH1 DSC1 DSCAM DSCC1 DSN1 DSP DTNB DTWD1 DTX3 DTX4 DUS1L DUSP14 DUSP4 DUSP7 DUT DVL2 DYNC1H1 DYNLRB1 DYRK1A DYRK2 DYRK3 E2F2 E2F4 E2F8 E4F1 EBF2 EBNA1BP2 EBP ECD ECHDC1 ECHDC2 ECI2 EDEM1 EDEM2 EDEM3 EDIL3 EDRF1 EEF1A1 EEF1E1 EFCAB11 EFCAB14 EFEMP1 EFNA1 EGF EGLN3 EHBP1 EHD4 EIF2AK2 EIF3B EIF3J EIF4A1 EIF4A3 EIF4B EIF4EBP1 EIF4G1 EIF5 EIF6 ELF1 ELK3 ELK4 ELMO2 ELMO3 ELOB ELOC ELOVL1 ELOVL4 EMC3 EMC7 EML3 EML4 EMP3 ENDOG ENGASE ENTPD1 ENTPD4 ENTREP2 ENY2 EPAS1 EPHA3 EPHA5 EPHB1 EPN3 EPOR ERAP2 ERBB3 ERCC2 ERCC6L ERF ERGIC2 ESPL1 ESRRG ETFB ETNK2 ETV3 EVL EXO1 EXOSC2 EXTL3 EZH2 EZR F10 FABP5 FADS1 FAF1 FAIM FAM110B FAM114A1 FAM117A FAM13A FAM13B FAM169A FAM174B FAM193B FAM20B FAM216A FAM222B FAM53C FANCG FANCI FAS FAT1 FAU FAXDC2 FBL FBRS FBXL18 FBXL5 FBXO11 FBXO34 FBXO40 FBXO41 FBXO5 FBXO7 FBXW11 FBXW4 FCGR2C FEM1C FEZ2 FEZF2 FGF12 FGF13 FGF14 FGF5 FGF7 FGFR2 FGFR3 FH FIG4 FKBP10 FKBP14 FKBP3 FKRP FLII FLOT2 FLRT2 FLT1 FLVCR2 FMNL1 FMO3 FOLR2 FOLR3 FOS FOSL1 FOSL2 FOXF2 FOXJ3 FOXL2 FOXO3 FOXO4 FPR3 FRAT1 FRAT2 FRK FRMPD1 FRMPD4 FRS2 FRY FSD1 FST FTH1 FUBP1 FUCA1 FUT1 FUT6 FUZ FXR2 FYCO1 FZD1 FZD2 FZD3 FZD6 G3BP2 GAA GABPB1 GABRA3 GABRA4 GABRA5 GABRB1 GABRD GABRG2 GABRG3 GADD45G GAGE1 GAL3ST1 GALNT10 GALNT2 GALT GAMT GAN GAP43 GAPVD1 GAR1 GAREM1 GAS2L1 GATA2 GBP1 GCK GCLC GCLM GCNT3 GDAP1 GDI1 GDI2 GDPD5 GFOD1 GFPT1 GINS4 GJA5 GJC1 GJC2 GLB1L GLOD4 GLRB GLRX3 GLRX5 GLS2 GMCL1 GMDS GMFB GMPPA GNA11 GNA13 GNAI3 GNAZ GNB5 GNE GNG12 GNL2 GNPDA1 GNRH1 GOLGB1 GON4L GPD1L GPER1 GPKOW GPLD1 GPNMB GPR132 GPR157 GPR176 GPR37L1 GPR65 GPRASP3 GRAMD4 GRB2 GREB1L GREM1 GRIK4 GRIN1 GRK2 GRK5 GRM5 GRP GSDMB GSPT1 GSPT2 GSR GSS GSTA1 GSTK1 GSTM4 GSTP1 GSTZ1 GTF2B GTF2E2 GTF2H1 GTF3C4 GTPBP1 GTPBP2 GTPBP8 GYS1 GYS2 H2AC18 H2AC25 H2AC6 H2AX H2AZ1 H2AZ2 H2BC11 H2BC21 H6PD HACD2 HAGH HAPLN2 HARS1 HARS2 HAS1 HAUS4 HAUS5 HCLS1 HDAC1 HDAC6 HDAC7 HDHD3 HEATR3 HECA HEPH HES2 HEXA HEY2 HHAT HHEX HIC1 HIC2 HIF1AN HIF3A HIP1 HIVEP1 HK2 HK3 HLA-DPA1 HLA-DRB1 HLA-E HLCS HLTF HLX HMGA1 HMGB1 HMGCS1 HMGN4 HMGXB3 HMOX1 HMOX2 HNRNPA2B1 HNRNPA3 HNRNPC HNRNPD HNRNPF HNRNPH3 HNRNPK HNRNPR HOMER2 HOXA10 HOXA2 HOXA3 HOXB2 HOXB3 HOXC11 HOXC8 HOXD10 HPRT1 HPS1 HPS5 HRH3 HS2ST1 HS3ST3A1 HSD11B2 HSD17B12 HSD17B14 HSD17B6 HSD17B7 HSD17B8 HSPA14 HSPA1A HSPB1 HSPB6 HSPE1 HSPH1 HTR1E HTT HYAL3 IARS1 ICAM1 ICAM3 ICAM4 ICAM5 ICOSLG ID2 IDE IDI1 IDUA IFI35 IFIH1 IFIT1 IFIT3 IFITM1 IFITM3 IFRD2 IFT140 IFT38 IFT46 IFT57 IFT70A IFT81 IFT88 IGF2BP2 IGF2R IGSF9B IKBKB IL10RA IL10RB IL11 IL15RA IL24 IL4R ILF2 ILRUN IMP3 IMPA2 INA ING3 INO80B INPP5D INPP5K INSR INTS14 IP6K1 IP6K2 IPO5 IPO9 IQCE IQSEC2 IQSEC3 IRAK1 IRAK3 IRAK4 IREB2 IRF2 IRF7 IRF8 IRF9 IRS2 IRX4 IRX5 ISG15 ISG20L2 ISOC2 ISYNA1 ITGA1 ITGA2 ITGA9 ITGAV ITGB1BP1 ITGB1BP2 ITGB3BP ITGB6 ITK ITPKC ITSN2 IZUMO4 JAG1 JCHAIN JHY JMJD4 JMJD6 JPH2 KARS1 KATNIP KBTBD4 KCNA1 KCNAB2 KCNAB3 KCNC1 KCNC4 KCND1 KCNG1 KCNH2 KCNH6 KCNJ10 KCNJ6 KCNJ9 KCNK10 KCNK15 KCNK5 KCNMB2 KCNMB3 KCNMB4 KCNN1 KCNN2 KCTD12 KCTD15 KCTD17 KCTD5 KDM2A KDM4A KDM5A KDM6B KDM7A KDM8 KEAP1 KHDRBS1 KIAA0753 KIAA1549L KIF14 KIF1A KIF20B KIF3B KIF5C KIFC1 KIT KLF8 KLHDC3 KLHL12 KLHL18 KLHL21 KLHL24 KLHL26 KLHL9 KNL1 KNOP1 KPNA1 KPNA3 KPNB1 KRIT1 KRT1 KRT23 KRT31 KRT32 KRT37 KRT6A KRT75 KTN1 KYNU LACTB2 LAGE3 LAMTOR3 LAMTOR5 LANCL1 LARP1 LASP1 LBP LBR LCMT2 LCOR LCP1 LDAH LDHB LDLRAD4 LDOC1 LEMD3 LEPR LETM1 LGR5 LHPP LIAS LIF LIG1 LIN7A LINS1 LIPA LIPE LMAN1 LMNB1 LMO3 LMTK2 LOX LOXL2 LPAR2 LPAR3 LPAR6 LPGAT1 LPXN LRCH4 LRIF1 LRIG1 LRIG2 LRP8 LRPAP1 LRRC20 LRRC23 LRRC32 LRRC47 LRRC59 LRRC8E LRRK1 LRRN2 LSM3 LSM4 LSM7 LSM8 LSS LST1 LTBP1 LTBP3 LTBR LTF LUC7L2 LUC7L3 LUM LY6G6C LY6H LYRM4 LYST LYVE1 MAB21L4 MACO1 MADD MAFG MAGI2 MAGT1 MAL MAML1 MAN2A2 MAN2B1 MAN2B2 MANBA MANEA MAP2K4 MAP2K7 MAP3K5 MAP3K7 MAPK6 MAPK8IP1 MAPK8IP3 MAPKAPK5 MARK3 MARK4 MAST1 MAST2 MBD4 MBNL1 MBNL2 MBTD1 MCAT MCFD2 MCOLN1 MCOLN3 MCUB MCUR1 MDFIC MDN1 ME2 MECOM MED25 MED4 MED6 MED8 MED9 MEF2D MEGF9 MELK METTL13 MFAP5 MFN2 MFSD1 MGAT3 MGAT4A MGST2 MIA2 MICA MICAL2 MICAL3 MICALL1 MID1 MID2 MIIP MILR1 MINDY1 MINDY2 MLEC MLF1 MLXIP MMADHC MMP1 MMP12 MMP17 MMP2 MMP28 MMP9 MMRN2 MOAP1 MOB3B MOBP MOCOS MOCS1 MOGS MON2 MORC2 MORC3 MPC1 MPHOSPH6 MPHOSPH9 MPPE1 MPZL1 MRAS MRFAP1L1 MROH7 MRPL15 MRPL16 MRPL17 MRPL23 MRPL42 MRPL48 MRPL57 MRPL58 MRPS16 MRPS18A MRPS22 MRPS28 MRPS30 MRPS33 MRPS34 MRTFB MSH6 MSRA MSRB2 MT3 MTDH MTHFSD MTM1 MTMR11 MTMR12 MTMR6 MTNAP1 MTOR MTX2 MUTYH MX1 MXD3 MXRA5 MYB MYBL1 MYC MYCBP2 MYD88 MYO1C MYOM1 MYT1 MZF1 NAA16 NACC2 NAE1 NAGPA NAP1L1 NAPA NAPG NARS1 NAV3 NAXD NCDN NCF2 NCLN NCOA1 NCOA2 NCOA3 NCOA4 NCOA6 NCSTN NDC80 NDEL1 NDNF NDRG2 NDST1 NDUFA3 NDUFAF3 NDUFAF4 NDUFB2 NDUFB6 NDUFC1 NDUFS4 NDUFV1 NECAB3 NECAP1 NEK7 NEK9 NELFCD NET1 NETO2 NEU1 NEU3 NEURL1 NEUROD6 NFAT5 NFATC3 NFATC4 NFE2L2 NFE2L3 NFIB NFIC NFIL3 NFKB2 NFKBIB NFKBIE NFKBIL1 NFX1 NFYC NGFR NHLH1 NIPA2 NIPBL NIT2 NKX3-1 NLE1 NLGN3 NLGN4X NME7 NMNAT2 NNT NOC3L NOCT NOD2 NOP16 NOP56 NOS3 NOTCH4 NOVA1 NPAS2 NPC1 NPC2 NPEPPS NPM1 NPM3 NPR3 NPRL2 NPRL3 NR1H2 NR4A2 NR6A1 NRAS NRBP1 NRDC NRTN NSA2 NSD3 NSUN3 NSUN5 NTAQ1 NTF3 NTSR2 NUCKS1 NUDCD3 NUMA1 NUP188 NUP43 NUP58 NUP62 NUP88 NXPH3 NXPH4 NXT1 NYNRIN OARD1 OAS1 OAS3 OAT OAZ1 OBSL1 OGDHL OGFOD2 OGFOD3 OGFRL1 OGN OGT OIP5 OLA1 OLFML1 OLIG2 OMG OPRL1 OPTN ORAI2 ORC2 ORC6 ORMDL2 OS9 OSBP2 OSBPL2 OSBPL9 OSTF1 OSTM1 OTUB2 OTUD3 OVOL2 OXA1L OXLD1 P2RX1 P2RX5 P4HA1 P4HA2 PA2G4 PABPC1 PACSIN3 PAFAH2 PAICS PAK5 PALB2 PALM PAQR6 PARD6A PARP2 PARP8 PARPBP PATZ1 PAX3 PAXIP1 PBK PBX3 PCBD1 PCBP3 PCDH9 PCDHB3 PCDHGC3 PCGF2 PCID2 PCM1 PCMTD2 PCNT PCNX1 PCYT1B PDCD10 PDCD4 PDCD5 PDCD6 PDE3A PDE3B PDE4A PDE6B PDE6D PDE7B PDE9A PDGFB PDGFRA PDGFRB PDGFRL PDHB PDIA4 PDIA5 PDLIM1 PDLIM2 PDLIM3 PDPR PDS5A PDSS2 PDZD7 PEA15 PEBP1 PECR PEF1 PELI1 PELP1 PES1 PEX12 PEX13 PEX16 PEX26 PEX3 PFAS PFDN2 PFKFB2 PFKL PGGHG PGM1 PGPEP1 PGS1 PHB1 PHC3 PHF7 PHIP PHKA1 PHKB PHKG1 PHKG2 PHTF1 PHYH PI3 PI4KA PICALM PICK1 PIDD1 PIGH PIGL PIGO PIGT PIK3CA PIK3IP1 PIK3R3 PIK3R4 PIK3R5 PILRA PKIG PKNOX2 PKP2 PKP4 PLA2G15 PLAC8 PLCB1 PLCB2 PLCB3 PLCD1 PLCG1 PLD3 PLEKHA2 PLEKHF1 PLEKHO1 PLEKHO2 PLIN1 PLIN3 PLK1 PLN PLOD3 PLP1 PLP2 PLS1 PLXNA2 PLXNA3 PLXNB1 PLXNB2 PMEPA1 PNISR PNMA1 POF1B POLA1 POLD1 POLD3 POLE2 POLG POLM POLQ POLR1C POLR1F POLR2A POLR2B POLR3C POLR3D POLR3G POLRMT PON3 POP4 POP5 POPDC3 POR POSTN POU2AF1 POU3F3 POU6F1 PPA2 PPCDC PPFIA3 PPIA PPIH PPM1G PPP1CA PPP1R13B PPP1R17 PPP1R1A PPP1R37 PPP1R3A PPP2R1B PPP2R3B PPP3CA PPP3CB PPP6R1 PPP6R2 PQBP1 PRC1 PRDM1 PRDX1 PRDX4 PRICKLE3 PRIM2 PRKAB2 PRKAG1 PRKCB PRKCG PRKCH PRKCQ PRKDC PRKG1 PRKN PRKRIP1 PRKX PRMT1 PRORP PROX1 PRPF39 PRPH2 PRR14 PRR3 PRRC2B PRRC2C PRSS16 PRX PSAP PSIP1 PSMA3 PSMA4 PSMA5 PSMB1 PSMB3 PSMB4 PSMC2 PSMC3 PSMC4 PSMC6 PSMD14 PSMD3 PSME1 PSME3 PSMF1 PSMG1 PTBP1 PTBP2 PTBP3 PTCD2 PTCH1 PTDSS1 PTER PTGER3 PTGER4 PTK6 PTK7 PTMA PTMS PTOV1 PTPN21 PTPN3 PTPN4 PTPRB PTPRC PTPRF PTPRM PTPRN PTPRO PTPRZ1 PTS PTTG1 PUM1 PXMP4 PYCR1 PYGL QPRT QTGAL QTRT1 R3HCC1 R3HCC1L RAB11A RAB11FIP1 RAB1B RAB21 RAB31 RAB32 RAB36 RAB3A RAB3GAP1 RAB40B RAB5A RAB5IF RAB6A RAB7A RAC1 RAD51B RAD54B RAD54L RALGDS RALGPS2 RANBP1 RAP1A RAP1GAP RAPGEF3 RAPGEF4 RAPSN RARRES1 RASA3 RASAL1 RASGRP1 RASGRP3 RB1 RB1CC1 RBBP4 RBM14 RBM15 RBM15B RBM23 RBM25 RBM41 RBM47 RBM48 RBM4B RBM5 RBM6 RBM8A RBMS1 RBMX2 RC3H2 RCAN2 RCBTB1 RCBTB2 RCC1L RCHY1 RCOR1 RDH11 REL RELB RENBP REPS2 REST RETREG3 REXO4 RGS17 RGS2 RGS7 RHCE RHEB RHOQ RIC3 RIC8B RIMS1 RIMS2 RIPK1 RIPOR1 RNASE1 RNASE6 RNASEH2A RNASEL RNASET2 RND2 RNF115 RNF130 RNF139 RNF170 RNF208 RNF25 RNF34 RNF44 RNF5 RNMT RNPEP RNPS1 ROCK2 RPA1 RPA3 RPA4 RPAP1 RPAP2 RPE RPGRIP1L RPH3AL RPL10 RPL13A RPL15 RPL17 RPL18 RPL19 RPL23A RPL24 RPL27 RPL27A RPL30 RPL31 RPL32 RPL35A RPL36AL RPL4 RPL41 RPLP0 RPLP1 RPP30 RPP38 RPS12 RPS13 RPS15A RPS2 RPS24 RPS27 RPS27A RPS27L RPS3 RPS3A RRAGB RRAS RRBP1 RRS1 RSAD1 RSRC1 RTF2 RTRAF RUFY1 RUFY3 RUNX1T1 RUNX2 RUNX3 RXRB RYR2 RYR3 S100A5 S100A9 S1PR5 SAC3D1 SACM1L SAE1 SAFB SAMD4B SAP30 SARDH SAT1 SAV1 SCAF4 SCAF8 SCAMP3 SCAMP5 SCML2 SCN4A SCNM1 SCNN1A SCP2 SCRN3 SDC3 SDC4 SDCBP SDHB SDR39U1 SEC11A SEC14L5 SEC16A SEC23B SEC23IP SEC31A SEC61A1 SEH1L SEL1L SEL1L3 SELENBP1 SELENOT SELL SEMA3B SEMA3F SENP7 SEPHS1 SERBP1 SERF2 SERGEF SERPINA1 SERPINA7 SERPINB13 SERPINI1 SET SETD1B SETD5 SF3B3 SF3B4 SF3B5 SFPQ SFSWAP SFXN1 SFXN3 SGCB SGSM2 SGTA SH2B1 SH2B3 SH3YL1 SHCBP1 SHOC2 SIDT1 SIDT2 SIGLEC8 SIGLEC9 SIGMAR1 SIK1 SIL1 SINHCAF SIRPA SIRT3 SIRT4 SIRT5 SKIC8 SKP1 SLAMF7 SLC12A6 SLC14A1 SLC14A2 SLC15A3 SLC16A10 SLC16A4 SLC16A6 SLC17A5 SLC17A6 SLC1A3 SLC1A4 SLC1A5 SLC1A6 SLC22A17 SLC24A2 SLC25A12 SLC25A13 SLC25A15 SLC25A20 SLC25A32 SLC25A36 SLC25A37 SLC25A38 SLC25A4 SLC27A2 SLC27A6 SLC29A3 SLC2A11 SLC2A5 SLC31A2 SLC33A1 SLC35B1 SLC35E1 SLC35E3 SLC37A4 SLC39A14 SLC46A3 SLC4A1AP SLC4A2 SLC4A3 SLC4A7 SLC50A1 SLC52A1 SLC61A1 SLC67A2 SLC6A12 SLC6A13 SLC6A16 SLC6A2 SLC6A9 SLC7A1 SLC8A1 SLC8A2 SLCO1A2 SLCO4A1 SLCO4C1 SLIRP SLK SLPI SMAD6 SMAD9 SMARCA1 SMARCA4 SMARCA5 SMARCE1 SMC1A SMC4 SMCO4 SMG7 SMIM7 SMIM8 SMNDC1 SMPD3 SMPDL3A SMS SMURF1 SMURF2 SNAP25 SNAP29 SNCA SNCB SNRNP200 SNRPB2 SNRPC SNRPD1 SNRPD2 SNX11 SNX13 SNX17 SNX19 SNX6 SOCS2 SOD2 SORBS3 SORCS3 SOS2 SOX12 SOX13 SOX18 SOX2 SOX21 SP4 SPAG16 SPAG5 SPAG9 SPDEF SPDL1 SPEG SPG11 SPG21 SPI1 SPP1 SPRYD7 SPTBN1 SPTBN4 SPTLC2 SPTSSA SQSTM1 SRCAP SREK1IP1 SRGAP3 SRP9 SRPRB SRRM1 SRSF3 SRSF6 SS18 SSBP2 SSPN SSR1 SSR2 SSR3 SSRP1 SSX7 ST18 ST3GAL2 ST6GALNAC2 ST8SIA1 ST8SIA3 ST8SIA4 STAP2 STARD3 STAT6 STEEP1 STK10 STK24 STK3 STK38 STK4 STMN4 STOM STRADA STRN STT3A STX12 STX16 STXBP1 STXBP2 STYK1 SUCLG1 SUCLG2 SUGCT SUGP1 SULT1A2 SUN1 SUPT16H SUPT4H1 SUPT7L SUSD4 SYF2 SYN1 SYNCRIP SYNGR1 SYNGR3 SYNM SYP SYPL1 SYT13 SYT17 SYT5 TAC3 TACC3 TAF1 TAF11 TAF1C TAF5L TAF9B TANC2 TAOK3 TAPBP TARBP2 TAS2R16 TASL TASP1 TATDN2 TAX1BP1 TBC1D15 TBC1D17 TBC1D30 TBC1D31 TBCB TBCC TBKBP1 TBL2 TBR1 TBX2 TBX21 TBX3 TBXA2R TCEAL4 TCERG1 TCF3 TCP11L1 TCTN1 TDG TDP1 TDRKH TEAD3 TEF TENT5A TERT TESC TESK2 TEX261 TFB2M TFCP2 TFE3 TFF3 TFG TFPI TFPT TGFB2 TGFB3 TGIF2 THADA THAP12 THBD THBS1 THTPA TIAM1 TIMM13 TIMM17B TIMM22 TIMP2 TJAP1 TJP1 TLCD3A TLE2 TLK1 TLR5 TM4SF1 TM4SF5 TM7SF2 TMA16 TMBIM1 TMCO1 TMCO6 TMED1 TMED3 TMEM106C TMEM127 TMEM168 TMEM184B TMEM208 TMEM254 TMEM35A TMEM41B TMEM43 TMEM50B TMEM53 TMEM74B TMEM97 TMLHE TMOD1 TMOD2 TMX1 TMX2 TNFAIP2 TNFAIP3 TNFRSF14 TNFRSF4 TNFSF10 TNKS TNMD TNNI3 TNNI3K TNS3 TOM1L1 TOP2B TOP3B TP53AIP1 TP73 TPM1 TPO TPPP TPRA1 TPX2 TRAF3 TRAFD1 TRAPPC13 TRAPPC2 TRAPPC4 TRIM13 TRIM23 TRIM45 TRIM52 TRIP11 TRMO TRMT13 TRMT1L TRMT2B TRMT61A TRNAU1AP TRO TRPC6 TRPM1 TRPM2 TRPM3 TSEN2 TSHZ2 TSKS TSLIG3A TSNAX TSPAN1 TSPAN2 TSPAN6 TSPO TSPOAP1 TSPYL1 TSPYL4 TSR1 TTC1 TTC39A TTC9 TTI2 TTLL7 TTPAL TUBA1B TUBA8 TUBB TUBB4A TUBGCP2 TUBGCP4 TUFM TUFT1 TULP4 TUSC3 TWF2 TXNL4A TYK2 TYMP TYRP1 UAP1L1 UBA5 UBAC1 UBE2C UBE2L6 UBE2M UBE2N UBE2Q1 UBE2S UBE2W UBE3A UBL3 UBP1 UBR4 UBXN1 UCHL3 UCK2 UCP3 UEVLD UFM1 UGGT2 UGT8 ULK1 ULK2 UNC13B UNC5B UNC5C UPP1 UQCRFS1 UQCRH URGCP URI1 URM1 UROS USB1 USF2 USO1 USP18 USP20 USP22 USP27X USP36 USP7 USP9X USPL1 UST UTP25 UVRAG VAMP3 VAMP5 VAPB VARS1 VAT1 VAV3 VCPIP1 VGLL4 VIPAS39 VIPR2 VNN1 VPS11 VPS4A VPS53 VRK1 VSNL1 VTI1B VWA5A WARS2 WAS WASF3 WASHC4 WBP11 WDR26 WDR3 WDR33 WDR45B WDR46 WDR48 WDR6 WDR82 WFDC1 WHR1 WIF1 WLS WNK1 WNT11 WNT4 WNT5A WSB2 WSCD1 WT1 WTAP WWOX XPC XPO1 XPO7 XRCC5 YEATS2 YIPF3 YIPF4 YIPF5 YJU2B YME1L1 YPEL5 YTHDC1 YTHDF2 YWHAB ZBTB10 ZBTB11 ZBTB24 ZBTB33 ZBTB39 ZBTB43 ZBTB44 ZBTB6 ZC3H11A ZC3H12A ZC3H13 ZC3H14 ZCCHC14 ZCCHC2 ZCCHC24 ZDHHC7 ZER1 ZFAND5 ZFP2 ZFPM2 ZFR2 ZFTRAF1 ZKSCAN4 ZKSCAN7 ZKSCAN8 ZMIZ1 ZMPSTE24 ZMYND8 ZNF112 ZNF12 ZNF124 ZNF132 ZNF14 ZNF146 ZNF148 ZNF154 ZNF174 ZNF180 ZNF184 ZNF185 ZNF202 ZNF207 ZNF211 ZNF215 ZNF225 ZNF235 ZNF248 ZNF263 ZNF267 ZNF282 ZNF304 ZNF32 ZNF331 ZNF34 ZNF343 ZNF423 ZNF442 ZNF444 ZNF484 ZNF500 ZNF506 ZNF532 ZNF536 ZNF557 ZNF576 ZNF589 ZNF654 ZNF671 ZNF711 ZNF74 ZNF76 ZNF764 ZNF93 ZNHIT2 ZNHIT3 ZSWIM1 ZWILCH
